Gene lists read by software from the paper's tables and supplementary files (Rummagene). Names were converted to human gene symbols, whatever the organism studied; row order is not kept.

Genes (27): PMS1, TRIM24, AARS1, CHD4, PRKDC, ABTB1, HMGCR, IFIH1, FARSA, UBA2, TARS1, IARS1, MORC3, EXOSC10, TRIM33, HARS1, CHD3, EXOSC9, SRP54, FARSB, TRIM28, YARS1, MLH1, NARS1, PMS2, SAE1, NT5C1A
Column: 13075_2016_1061_MOESM4_ESM.docx-0-Unnamed_0

Genes (11): IKZF3, RAG1, STAT1, AZI2, IL18R1, CD28, CMBL, CCL17, CD27, VARS1, MVK
Column: 13075_2016_1061_MOESM4_ESM.docx-0-19_SNPs_and_27_MSA_MAAs_1

Genes (26): HMGCR, MORC3, HARS1, UBA2, TRIM24, TRIM33, CHD3, MLH1, ABTB1, IFIH1, SRP54, NARS1, PMS1, FARSB, TARS1, SAE1, PRKDC, YARS1, NT5C1A, EXOSC10, AARS1, TRIM28, EXOSC9, IARS1, PMS2, FARSA
Column: 13075_2016_1061_MOESM1_ESM.xlsx-Autoantibodies-Symbol

Genes (7): CHD3, TRIM24, TRIM28, SAE1, EXOSC9, FARSA, PMS2
Column: 13075_2016_Article_1061.nxml--Autoantibody_targets
Caption: IIM-associated SNPs using DAPPLE had significant direct and/or indirect connectivity (pcorr < 0.05, Fig. **2**)  Genes to prioritise from protein-protein interaction analyses of SNPs and targets of myositis-specific antibodies (MSA) or myositis-associated autoantibodies (MAA)GeneTRAF6UBE3BGARSTARSPSMD3UBA2PMS1HSPA1BYARSIARSHARSHSPA1A

Genes (16): FARSA, TRIM28, HARS1, TARS1, EXOSC9, NARS1, PMS1, UBA2, TRIM33, MLH1, AARS1, IARS1, CHD3, TRIM24, FARSB, YARS1
Column: 13075_2016_Article_1061.nxml--All_MSA_MAA_targets

Genes (7): IARS1, UBA2, YARS1, AARS1, PMS1, HARS1, NARS1
Column: 13075_2016_Article_1061.nxml--All_SNPs

Genes (11): HARS1, UBE3B, HSPA1A, UBA2, PMS1, HSPA1B, TARS1, PSMD3, TRAF6, YARS1, IARS1
Column: 13075_2016_Article_1061.nxml--Unnamed_6

Genes (82): MAP3K14, ECPAS, BRCA1, RECQL, NT5C1A, CIB1, EEF2, HMGCR, OLA1, BCAR3, GCN1, EEF1B2, PKM, HSPA9, RBBP7, C1D, POLR2A, PRKDC, AARS1, MLH1, ACSS2, AR, CHD4, SMAD2, ATM, MAP3K3, PMS1, MRE11, HSPH1, FARSB, LARP1B, TRAF6, IPO4, XRN1, EIF3C, PAPOLA, SRP54, KPNA5, MTHFD1, IFIH1, DARS1, HSP90AB1, HARS1, IKZF1, KPNA6, MCC, ELF3, TRIM33, SCN1A, UBC, NFKB2, PCNA, NARS1, HSPA8, MYC, UBA2, RPS27A, EXOSC10, TARS1, EEF1G, HOXB7, CASP3, ATR, KPNB1, YARS1, NBN, NFKBIE, IARS1, MORC3, IKBKG, NEDD8, VHL, TOP1, ARF6, ACTG1, ABTB1, HMGB1, KARS1, YWHAZ, HDLBP, IKBKE, PSMD8
Column: 13075_2016_1061_MOESM3_ESM.xlsx-21_MSAs-21MSAs

Genes (148): MRE11, IKZF3, IFIH1, VHL, PRKDC, EXOSC5, CASP3, C1D, NT5C1A, MTA1, SRP54, MLH3, HDAC2, ARF6, TOP1, CIB1, MSH2, HDAC1, HSD11B1, PCMT1, HSP90AB1, OLA1, HSPH1, HNRNPR, TRAF6, POLR2A, ACSS2, KARS1, ALYREF, UBC, EXO1, NR3C1, XRCC4, RFC1, MTREX, MAP3K14, HMGCR, EXOSC10, POLD1, DARS1, EEF1B2, PNO1, NFKB2, MBD2, ESR1, EXOSC7, BCAR3, AARS1, YARS1, SATB1, ELF3, EPB41L1, KPNA6, MSH3, EXOSC8, PKM, ABTB1, SUMO2, ACTG1, TARS1, SMAD2, BRIP1, EEF1G, ECPAS, PMS1, PCNA, TP53, NFKBIE, VIM, PSMD8, BRCA1, EXOSC4, EXOSC3, SCN1A, HOXB7, RCOR1, ERCC4, FARSA, UBA2, KPNB1, AR, SKIC3, IARS1, ATR, MYC, IPO4, MORC3, FARSB, SKIC2, EEF2, IKBKE, LARP1B, KPNA5, RECQL, CBX3, NBN, MCC, MTA2, IKBKG, RANGAP1, TRIM33, NEDD8, HARS1, PMS2, CBX1, DIS3, XRCC6, CHD4, MAP3K3, DHX37, MBD3, RAD51, XRN1, RAD52, HSPA9, MSH6, YWHAZ, RBBP4, ATM, ZNF10, NCOR1, PAPOLA, EFTUD2, TRIM28, GCN1, HDLBP, EXOSC1, HSPA8, EXOSC2, EXOSC9, SUMO4, TRIM24, SUMO3, MTHFD1, MLH1, EIF3C, IKZF1, NEK9, UBE2I, CHD3, NARS1, RPS27A, SAE1, CBX5, HMGB1, RBBP7, YWHAB, PRKAB1
Column: 13075_2016_1061_MOESM3_ESM.xlsx-28_MSAs-28_MSAs

Genes (643): FBXL20, DLL1, PIK3CB, ELP1, PSME1, CX3CL1, CDK8, CD27, AGPAT1, PSMA5, CCDC102A, IL12RB1, STAT5B, PSMD14, ZMAT2, UBE3B, FUS, MCM3, PPP2R1A, MED19, BUD31, PGF, POLR2F, SNRPD3, POLR2H, FGF2, RPS9, SMC1A, FGFRL1, DHX38, VCP, RPL18A, MAP2K6, AIF1, CPSF7, HMGB2, HIC2, MSH5, CISH, B2M, PSMD8, PHF5A, CDK2AP1, SNAP91, MAP3K3, BOP1, IL12RB2, SNRNP40, MED6, TP53, STAT1, HSPA5, ACTA1, RBX1, CDSN, TXNL4A, CIAPIN1, GLUD1, TNFRSF1B, CD3D, RPLP0, POLR2G, STAT5A, WHR1, PIK3R5, EPB41, PIK3R3, POLR2E, YARS1, IL18RAP, RBM5, WDR12, EIF4A1, NR3C1, NAB1, PFKP, CSNK2B, PTK2, CALM1, PSMA1, EIF6, NFX1, NSA2, SF3B2, RPL13, GTF2H1, MYD88, PSMD4, PTPN6, PABPC1, PSMD10, FYN, PLCE1, GCN1, LYN, COL1A1, LGALS3BP, IKBKE, PCBP1, MTHFD1, HSPA8, UBE2L3, TRAF5, IKBKB, IRS1, ERBB2, BCAP31, RAG1, HLA-DRB1, HNRNPUL1, DOK4, WDR77, LTB, CTR9, PIK3CA, TRADD, PTBP1, ATP6V1E1, TNFSF14, HDAC1, JAK1, PTTG1, ARF6, PLCG1, PSMB10, FBXW7, SUPT5H, AP4B1, RAC1, CSTF3, POLR2I, BAG5, BCL2L2, VAMP1, SLC9A2, CBL, CFTR, MAGOH, SF3B5, BID, PRKACA, PSMB7, EIF3G, WDR74, RPL36, HNRNPC, SRSF5, CD3G, EFTUD2, PSMD9, RPS11, LSM4, BLK, RPL39, SRSF3, CD3E, COL3A1, ESR1, TRAF1, TRIP13, POLR2B, STAT4, CCDC85B, EGF, TXK, TMEM94, KIT, PRPF6, PRPF4, VHL, BCL2, SNRPB, SNRPB2, ATP5PO, CALR, RNPS1, VEGFC, TUBB, DCLRE1B, MCOLN3, PSMB4, PSMD3, RPS27, CCHCR1, POLR2L, SYK, PIK3R1, EGFR, ARPC2, ZMYND11, MAP3K14, SART1, CTLA4, SF3A1, INSR, MDH2, MDFI, CCL22, PSMC1, CRNKL1, SPTAN1, EHMT2, HSPA1L, CPSF2, ZAP70, VDR, C6orf15, ECPAS, CCDC116, HNRNPL, PTPN18, PIP4K2C, CD82, SRSF11, STRADB, VARS1, SRSF9, RNF5, PCF11, PSMD7, PSMA3, U2AF2, HLA-DRA, MPIG6B, IPO4, CDK11B, PCGF6, DYNC1H1, SNRPG, SSRP1, SNRPD2, SF3B1, GPANK1, NCBP2, RANGAP1, RPL38, XPO1, NCOR2, RBM39, ITK, IPO7, ACTN2, SKP1, FKBPL, PCGF3, SPEG, STARD3, HLA-DOB, HNRNPA1, PPP1CA, RPS15A, RPS10, PSMD6, PDGFD, RIPK2, GTF2F1, PSMD5, CTBP2, DBT, PSME4, UBE2I, HRAS, EIF2S3, GRB2, GH1, MAP2K1, UBC, DIABLO, MAPK14, EIF2AK2, PIK3CD, PSMB6, FIP1L1, YBX1, SKIC2, EIF4E, HNRNPU, TRAF4, CD28, GTPBP4, TBP, TAP1, TRAF6, SF3B6, HSPH1, NCK1, MAP3K7, TAP2, CLIC1, PTK2B, PRPF8, NUDT21, IDUA, NEDD4L, PIK3R2, DNMBP, RHOA, HSP90AB1, PSMC2, FIBP, NEUROD2, SHC4, HIPK1, CDC40, RPL19, SLC9A4, CPSF3, DDX3X, POLR2A, CSNK2A2, PSMF1, CSTF1, IKZF3, FZR1, DHX9, PSMD12, CUL1, ATP6V1G2, SHC1, MED9, SNRPA, EEF1D, COQ9, LSM2, PGD, PLCG2, C2, HLA-DQB1, CCAR1, PSMD2, CDC37, TEK, PBX2, FAT1, SRSF7, PCMT1, PSMC4, PSMC3, LSM1, GLS, STAC2, DHX15, RSBN1, CD247, ELP2, RASA1, BIRC2, PCGF1, MEGF8, PSMB1, PNO1, MVK, CD4, ATP2A2, GNG12, EEF1A2, MED10, PTEN, TNXB, PSMD1, ERG28, RPS24, HIVEP2, LST1, MED7, HNRNPR, CALM3, ACTN4, PSORS1C2, PPP1R1B, CSNK2A3, PIN1, TAF6, SNRPF, HNRNPM, ACTB, PIK3CG, ELOC, POLR2K, HLA-DRB5, DDB1, PGK1, ZBTB12, HMGB1, CSE1L, HNRNPA3, JAK2, PRMT1, HLA-C, SNRNP200, IL18R1, SLU7, IDH3A, SMAD4, PDGFRB, SIN3A, UBA2, PPIL2, SNRNP70, PABPN1, CD40, MNAT1, AAR2, VAV1, AR, VEGFA, GTF2F2, SRRM1, PSMB2, PIK3R4, CPSF1, SMARCA5, KCTD10, NPM1, TUBA4A, GRB7, HSPD1, CHD2, OAT, RPS4X, SACK1A, NOTCH4, SRC, IL33R, CALM2, RAG2, PTPN11, NEU1, ABL1, RUVBL2, LY6G6F, PTP4A3, TUBA1A, PSMB8, RPL4, MAP3K1, PSMB3, ZBTB9, DNAJA1, EXOC2, NEDD4, AP1M1, PLEKHA3, XRCC5, APEX1, BRCA1, XAB2, RPL35A, ATF6B, EWSR1, CTBP1, TCAP, CD2BP2, BTF3, HSPBP1, EEF1G, BRD2, NFKB1, HLA-DQA2, SNU13, RET, STAT3, SRSF6, RBBP7, RAP1A, LTBR, RPL7, EIF1B, MAGI3, PSMA7, HNRNPK, ORMDL3, CS, GPSM3, THOC6, RPL35, KANSL3, MED28, TNF, PSMD13, SCNN1A, MED29, HNRNPA0, HSF1, USP7, POU5F1, ROPN1L, RPS27A, HNRNPF, HLA-DQA1, UBB, MLLT1, HNRNPH2, BCL2L1, TGFA, ST13, CDK5, GRAP2, NCR3, TAB1, SUMO4, YWHAQ, CCL17, APOM, HNRNPH1, PCGF5, UBE2E1, SNRPA1, INCENP, DDX23, ATXN1, KRTAP4-12, YWHAZ, POLR2D, RBM8A, SRSF1, NHLH1, IRAK4, UBE3A, SNW1, HSPA9, C6orf47, PSMA4, ACTG1, AGER, ETF1, RBMX, PDGFB, PRKCZ, SF3B4, SLC44A4, CREBBP, SRSF4, POLR2J, SF3A3, MAP3K5, STUB1, TAB2, TRAF2, USO1, CSTF2, ARL2BP, EHMT1, PSME2, CACNB1, COL4A3, BMX, RPS6, PLRG1, TRAPPC2, MT3, IGF1, SRSF2, CDK9, CTDP1, LMO2, MAP3K8, CLTC, TIRAP, PIK3C2A, SNRPE, PRKCD, PSMC5, CWC22, UPF3B, DDX18, PRPF19, SUGP1, DNM2, NCBP1, CAV1, PSMB5, DNAJC8, CCNT1, SUPT16H, SNRPD1, ALYREF, FGFR3, KDM2B, IKBKG, DGKQ, ADAM28, PSMC6, EP300, MED1, MED26, PXN, HSPA1B, MAPK1, GAK, TNFRSF1A, FANCC, CRK, ALPK3, STIP1, RAPH1, SF3A2, POLR2C, VEGFB, DNAJB4, HNRNPA2B1, PSMD11, HGF, USP14, RUVBL1, RPL24, DARS1, PTPN22, CTNNB1, PIAS2, LSM14A, SHC3, PRPF40A, HNRNPD, RGS1, AP2M1, HSPA1A, VEGFD, RELA, PES1, PCBP2, TAF4, LCK, YWHAE, MICA, PAPOLA, PPT2, MED11, TAX1BP1, XRCC6, CD44, PSMA2, KPNA1, MAT1A, UBE2D3, KPNB1, CLP1, PSMA6, PDGFC, DDAH2, MMAB, U2AF1, SF3B3
Column: 13075_2016_1061_MOESM3_ESM.xlsx-22_SNPs-22SNPs

Genes (809): TNFRSF1A, CCAR1, SLC9A4, PSMD14, MDFI, PTBP1, DARS1, DIABLO, SF3B3, BMP2K, STAT1, C6orf47, YARS1, HNRNPA3, HIC2, TAF4, TOX4, CDK11B, HLA-DRB1, RBBP7, DYNLL2, RPS15A, VEGFD, POLR2B, TRRAP, SF3B4, SACK1A, TAP2, DGKQ, BCL2L1, TNFSF14, PRPF8, PSME4, RAC1, ATP6V1G2, RPL24, CHUK, ZBTB12, LMO7, GRB7, TAF6, CALR, CCL22, IRAK4, YWHAE, SART1, RANGAP1, CPSF1, TPR, RELA, PBX2, PSMC5, HSPA1A, PLEKHA3, GTF2I, DHX38, SRSF4, SNRPE, SNIP1, IGF1, AR, SNRPB2, ALDOA, RBM5, PSMF1, HLA-DQA1, YWHAZ, POLR2K, AHCY, HNRNPC, STAC2, C6orf15, SRSF1, NCBP2, RAP1A, MDC1, CTNNB1, CD2BP2, PIP4K2C, STAT4, RPLP0, PCGF1, YWHAG, RAD50, IKZF1, CSE1L, DNAJB4, SAP18, CCNT1, HNRNPR, CDC40, SNRPA1, EEF1B2, VAMP1, OLA1, PSMB8, UBE2I, CACNB1, PSMC4, TEK, HNRNPH2, ADAM28, RPL36, IKBKB, PABPC1, TRAF5, SKIC2, AP4B1, HSPA1L, LSM1, HLA-C, ORMDL3, IKBKG, MED11, RBBP4, POLR2L, GTF2F1, SRSF3, SAE1, VEGFC, CBL, LTB, UBE3A, FYN, SNAP91, HSPA1B, CDK3, CD28, MAP3K1, PIK3R1, GCN1, ATP5PO, RPL35A, STIP1, MAP3K8, SMC4, TOP2A, PCNA, SIN3A, CASP3, FZR1, RAPH1, PIK3R4, XRCC6, DDAH2, SNRNP70, ERG28, AAR2, ARPC2, B2M, ZMYND11, SF3B6, MED28, RPS2, VAV1, AP1M1, GRB2, ESR1, CFL1, PSMD4, HNRNPD, TRAF6, PRKDC, MAP3K3, EIF2S1, LSM14A, MYD88, CLP1, PCBP2, PDGFC, TMOD3, SRSF2, NAB1, TNF, ACTB, PRKCD, MT3, TP53, IDH3A, DXO, DBT, TXNL4A, SF3B1, LSM2, TNXB, SPTAN1, FAT1, PPP1CA, BMX, EIF6, WDR77, PDGFD, RPL27, TXK, EIF3C, PSMC1, PCBP1, HNRNPA2B1, LTBR, FBXW7, RBBP8, CIAPIN1, PSMD12, ABTB1, SNRNP40, TMEM184C, MED6, FIBP, PSMD13, SGK1, DHX9, EGFR, HLA-DQA2, TRADD, EWSR1, AARS1, COL3A1, TRIM33, RPL18, PIK3R2, SNRPG, MPIG6B, PSMA4, CRK, PPP1R1B, CREBBP, USP7, BCL2L2, PLCG1, PMM2, PRPF4, CTLA4, PSMA6, MTA1, JAK2, RBM8A, CHD2, CPSF2, VHL, RIPK2, PSMA5, ZBTB9, PSMD7, UBE3B, SCNN1A, TUBA1A, PGK1, MDH2, CTBP1, NEDD4, PSMA2, RHOA, CSTF1, PSMD6, PKLR, DHX15, TGFA, TAP1, BRIX1, NEDD8, EHMT1, FKBPL, AGPAT1, IL12RB2, CHEK1, EEF1G, SCN1A, COL4A3, POLR2J, CHD3, EEF1D, PGD, CPSF3, HSPA8, POLR2A, PIAS2, SNU13, NFKBIB, PRPF40A, PES1, SF3A3, KPNA6, EIF3A, SIN3B, BCAR3, NFKBIE, SMAD2, EP300, STARD3, PDGFB, GPSM3, NONO, PRKACA, CPSF7, LMNA, KPNB1, PCGF3, SRSF7, XPA, CD3D, UBB, PSORS1C2, STAT3, RASA1, ATP2A2, SSB, ETF1, SKIC3, MCM3, VARS1, RPL19, CCDC85B, FIP1L1, TANK, UBE2D3, ALYREF, NCF1, PSMC6, HNRNPF, PSMB3, KPNA1, SRSF6, VCP, NCBP1, DCLRE1B, AKT1, RPL38, ARL2BP, ALPK3, AGER, RBM39, CD82, EXOSC4, EHMT2, IL18RAP, CCDC116, THOC6, MAP3K7, PRPF6, SMARCA5, EIF2S2, GTF2H1, SRSF5, OAT, EXOSC1, RAG2, TRIP13, AIF1, TIRAP, LMO2, HLA-DRA, BAG5, UBOX5, LARP1B, MORC3, ARHGAP15, BRCA1, ECPAS, POLR2I, PFKP, CTDP1, PSMB4, MED10, CALM1, RPL13, NBN, DDX18, PAPOLA, NCR3, SLC9A2, STRADB, BRD2, GTPBP4, IPO4, MAPK1, SNW1, CCDC102A, MLH1, DOK4, DDB1, CHD4, HDLBP, PCF11, POLR2E, TNFRSF1B, TSC22D1, PIK3CD, NCOR2, ABL1, CRNKL1, PSMD1, TRAF1, MAPK14, SQOR, TELO2, PDGFRB, RAD23B, MTHFD1, XAB2, MTA2, SSRP1, MED9, MNAT1, USP14, PCGF5, PTEN, SNRNP200, HSPBP1, EFTUD2, SF3B5, EPRS1, RAG1, EIF2AK2, KPNA5, MED26, CDK2AP1, NCOA6, PSMA1, UBC, CDSN, U2AF2, XRN1, PSME2, BOP1, CAV1, POLR2D, AP2M1, PHF5A, HDAC2, ELP1, SUPT6H, CFTR, HIPK1, SMC1A, EPB41, MED7, LSM8, SUMO4, TARDBP, HNRNPUL1, EEF1A2, RPS4X, PLCE1, RPL10A, MRE11, SNRPA, CX3CL1, UBE2E1, FGFRL1, EXOSC3, KCTD10, USO1, HLA-DRB5, PNO1, CALM3, MCC, NSA2, ATR, MVK, CDK9, RPS10, C1D, PIN1, SUPT16H, GRAP2, BCAP31, ADCY8, LIMA1, HSPD1, PRKCZ, PSME1, PIK3CB, PTP4A3, BUD31, MAP2K1, SNRPD2, KAT2A, PSMD2, ATP6V1E1, BLK, RELB, FBXL20, PCGF6, IRS1, CD4, VEGFA, PSMC2, KDM2B, RNF5, EIF3M, PSMB6, HDAC1, CS, RUVBL2, CDK5, MCOLN3, PTPN11, FUS, RPS6, PTPN22, SNRPF, HLA-DOB, DNM2, EXOSC9, PSMA3, HNRNPU, SRSF11, PSMC3, HNRNPA1, GTF2E2, RPL7, PABPN1, CWC22, XPO1, MRPS16, WDR74, LARS1, LCK, SHC4, YWHAQ, CD3G, STAT5B, RPL18A, PSMD9, NFKB2, SRSF9, PRKAB1, ACTG1, EIF3G, NHLH1, DNAJC8, AHRR, RIPK3, IL18R1, DDX3X, MSH4, UPF3B, CSTF3, CTR9, RAD52, CD40, MAP3K5, PIK3C2A, CUL1, MEGF8, FARSB, RNPS1, MLLT1, IFIH1, HOXB7, NUDT21, FLNA, TAX1BP1, GNG12, ITK, PTPN6, RPL39, JAK1, EXOSC10, CD27, DNMBP, POU5F1, NARS1, HARS1, PTTG1, SF3A1, CD8A, PIK3R5, EIF4E, CCL17, INSR, HMGCR, IL12RB1, YBX1, SF3B2, HGF, HSF1, EEF2, RET, EIF1B, CDC37, VDR, TUBB, DNAJA1, TOP1, PTK2B, MED19, HNRNPA0, MICA, YJU2, BCL2, MYC, RBX1, ACTN4, UBA2, PTK2, MAT1A, CISH, ILF3, FGFR3, CSNK2B, RBMX, CCHCR1, ELOC, PSMA7, EXOSC5, PSMB1, U2AF1, FTSJ1, SUGP1, POLR2F, NEDD4L, TCAP, MED29, CDK8, MAP3K14, UBE2L3, COQ9, NOTCH4, SLC44A4, EIF2S3, IARS1, PKM, RECQL, LST1, PSMD5, CIB1, MED1, CD44, NPM1, GLS, NR3C1, PRMT1, MAP2K6, RPS27A, MTREX, TRAPPC2, ACTA1, BTF3, SPEG, EIF3K, SUPT5H, ROPN1L, NCK1, RPL8, GAK, ACSS2, STAT5A, RGS1, LGALS3BP, RPS11, ELP2, SKP1, HNRNPK, DNAJA2, TUFM, ZAP70, AIMP2, FANCC, CD3E, NEU1, WHR1, HNRNPM, RPS9, EXOC2, EXOSC2, SMAD4, TUBA4A, HSP90AB1, CD247, TAB2, RSBN1, RPS27, GH1, CALM2, TBP, KPNA2, IL33R, PPIL2, HMGB2, PSMB5, ATM, TAB1, TARS1, WDR12, HSPA5, SETX, POLR2H, PIK3R3, RUVBL1, LY6G6F, KRTAP4-12, KIT, SRP54, HSD11B1, C2, MTOR, BUD13, ATXN1, LYN, PIK3CA, PXN, PMS1, ZMAT2, ATF6B, TRAF4, SF3A2, ERBB2, PSMD8, MAGI3, POLR2G, PARP1, SRRM1, SYK, IDUA, FGF2, PSMB7, YWHAB, HLA-DQB1, HSPH1, CCNB2, PGF, CSTF2, LSM4, MBD4, HNRNPH1, PLRG1, GSTK1, NFX1, E4F1, PPT2, SNRPB, DLL1, RPL30, ST13, GPHN, GLUD1, RPL35, EGF, KANSL3, ACTN2, PSMD10, CLTC, TPM3, APEX1, ACTN1, HNRNPL, DDX23, RPL4, PSMB10, MMAB, GPANK1, TMEM94, XRCC5, CSNK2A2, NT5C1A, IKZF3, RPS24, NUCLEOLIN, CTBP2, VEGFB, KARS1, HMGB1, GTF2F2, SRC, NEUROD2, POLR2C, ELF3, LARP7, CLIC1, HSPB1, SNRPD1, MAGOH, DHX37, STUB1, IKBKE, DYNC1H1, PLCG2, NFKB1, PPP2R1A, PSMB2, IPO7, HSPA9, COL1A1, SNRPD3, SLU7, MSH5, BID, PSMD11, CSNK2A3, SHC3, EIF4A1, BCR, PRPF19, INCENP, JUN, DIS3, PSMD3, HRAS, SHC1, TRAF2, HIVEP2, MYH9, PIK3CG, APOM, ARF6, BIRC2, PTPN18, PCMT1
Column: 13075_2016_1061_MOESM3_ESM.xlsx-21_MSAs_22_SNPs-21MSAs22SNPs

Paper: PMC4936183
